Paper: PMC6188136
Source: Rummagene, which extracts columns of genes from supplementary tables. Genes are given as human symbols even where the study used another organism, and not in the table's order.

Column: oncotarget-09-34413.nxml--Gene
Caption: progression and enabling cell survival, especially in the advanced stages of the disease (Table **2**)  Autophagy genes as tumor suppressors and promotersBECN1ATG2BATG9BATG5ATG12ATG7DRAM1p53LAMP2LAMP3Parkin
Genes (6): ATG2B, ATG7, BECN1, DRAM1, LAMP2, LAMP3
